Paper: PMC4892590
Source: Rummagene, which extracts columns of genes from supplementary tables. Genes are given as human symbols even where the study used another organism, and not in the table's order.

Column: pone.0156324.s004.xls-significant_genes_based_on_SW-mRNA
Caption: SW value can be obtained. We thus get 148 mRNAs whose p-value< = 0.01 (**S4 File**)  Significant genes based on SW.The genes in this file are the differentially miRNA-mediated regulated genes identified based on SW values.(XLS)  Click here for additional data file
Genes (148): ABCA4 ABCG1 ACHE ACTA2 ACTBL2 ALS2 ALX1 ATF2 BMP1 BMP4 BPGM BUB3 C7 CA3 CACNA1A CD80 CMTM7 COL8A1 CPLX4 CPNE1 CRYBB2 CYP8B1 DEFB110 DSC2 DUSP22 ECE2 EGR4 EMID1 EPS8L1 ESAM FGF6 FGG FTSJ1 GAB3 GALNT5 GARIN2 GCSH GH1 GIN1 GLYAT GRIA2 GSDMA HAS1 HOXA2 HPSE2 HRK HSBP1 HSPB7 IL17F IL17RD IL31 ITGAL JAK1 JAM2 KCNA2 KCNE2 KCNV1 KDM2B KIRREL3 KRTAP11-1 KRTAP6-3 KYNU LRIT1 LTF MAK16 MARVELD2 MDM2 MEX3C MMP7 MYLK4 MYOC MYOZ2 NAA11 NCKAP1L NEUROG1 NIT1 NKAIN4 NLRP3 NPLOC4 NRIP2 OPRPN OR9Q1 OSGEPL1 OXTR PANK2 PAWR PDLIM3 PHTF1 PI4K2B PIPOX PJA1 PKLR POGK PRDM15 PRRT1 PTPN5 PTPN7 PYM1 RAD52 RASAL1 REEP6 REM2 RFX5 RNASE4 RNF186 RNF39 RPL5 RPS15A RSKR RUFY1 S1PR5 SCCPDH SERTAD3 SLC13A1 SLC16A3 SLC17A2 SLC17A8 SLC22A7 SLC25A42 SLC30A1 SMARCA5 SMARCAD1 SNAP91 SNX18 SOCS2 SPAG1 SPEM2 SPESP1 SPRR2G SRD5A2 TACR3 TARS3 TBR1 TMEM130 TMEM225 TNFSF4 TNRC18 TPT1 TRIM5 TSSK2 VWA3A WNK2 XKR5 ZFP42 ZNF366 ZNF385B ZNF440 ZNF483
